Paper: PMC11839971
Source: Rummagene, which extracts columns of genes from supplementary tables. Genes are given as human symbols even where the study used another organism, and not in the table's order.

Column: 18_2025_Article_5613.nxml-Table_3-TGF-β1_6_h_proteins
Genes (30): ABCC1 ABCC4 ALDH2 BCCIP CCND1 CDK2 CDK6 COL15A1 COL18A1 COL6A1 COL6A2 DPP4 FGF2 FN1 GNG2 GSN KPNA2 LGMN LPAR1 MAOA MCM2 MCM4 MCM7 PCK2 SERPINB2 SLC38A2 SLC8A1 SMC2 SOD2 UCK2

Column: 18_2025_Article_5613.nxml-Table_3-TGF-β1_72_h_proteins
Genes (30): ABCC1 ABCC4 ANKLE2 CCND1 CDH2 CDK2 CDK6 COL12A1 COL18A1 COL6A1 CTBS DPP4 FGF2 FN1 GNG2 GPX1 GSN ITPRID2 LAMA4 LOX LPAR1 MAOA MICAL2 PPME1 RAB3B SLC4A4 SLC8A1 SOD2 TNS1 UCK2
